Source: Rummagene, which extracts columns of genes from supplementary tables. Genes are given as human symbols even where the study used another organism, and not in the table's order.

Genes (209): UBQLN2, CFL1, EPB41, PSMC6, EFNB2, LAMP1, AHCYL2, KLC3, PSAP, RAB11A, EP300, PARVA, MOB1B, LHB, ENO3, ARHGAP5, ARHGAP35, CREBBP, CTNND1, RAB11B, HSP90AB1, TNNT2, ARF1, AFF1, VPS26B, EEF1A2, HSPA8, RAB14, KLC2, ARF5, TGM2, PRKCB, PDE7A, MOB1A, PRPS1, H2BC14, PLCD3, HSPA6, MX1, CSAD, FSHB, ENO2, H2BC15, NF1, ASAP1, LMNB2, CBLB, SRSF1, TNNI3, NME1-NME2, MSN, MAPK1, CA2, EEF1A1, HSPA9, PPP2R2B, TUBA3C, UNC13A, CTNNB1, HSP90AA1, ATP5PO, PARVB, PSMC1, GAD1, LAMP2, F13A1, H2BC11, LMNB1, TUBA1B, TPM1, NME3, CD68, H2BC26, AVP, CD48, NLGN1, GTF2F1, SUMO3, LMNA, ACHE, GAPDH, CTSB, TUBA3E, CFL2, BUB1B, TUBB4B, UBQLN4, MME, MAGOHB, H2BC9, BAIAP2, NLGN4X, H2BC13, HSPA4L, CGA, GRIN2A, KLC4, PDE4B, PLCL1, BCAR1, TJP3, ACYP2, CSNK2B, TLN2, EPB41L2, EFNB1, LDHA, BMPR1A, PPP2R2D, FLOT1, LDHB, DES, HLA-B, PTPN2, ADIPOQ, AHCYL1, PPP2R2A, IMPDH1, EFNB3, SUMO2, PEX19, CAMK2D, KRT18, NLGN2, PRPS1L1, HLA-A, GAD2, TUBB4A, CAMK2A, TUBB2A, CAMK2G, ACOT2, CTNNA2, SGPL1, PSMC3, PRPS2, VAPA, TUBB, DVL3, HK2, NF2, PDE7B, H2BC17, ACOT1, GIT2, CANX, PTPN1, TUBA4A, CTNNA1, TUBB6, DKC1, AGPS, H2BC18, KLC1, MAGOH, RAB1A, ARFGAP3, SMAP2, PRKCA, H2BC12, TUBA1A, TSHB, UBQLN1, PDE8A, TBX3, H2BC3, TALDO1, UBA2, ARF3, SYT1, ENO1, TGFBR2, VIM, PI4KB, DLG1, DPYSL5, CBL, TUBB2B, H2BC21, DVL2, NME1, EPB41L1, TJP1, ACYP1, ARHGEF12, AGAP1, H2BC5, PSMC2, GPC3, IMPDH2, TUBB8, GIT1, JUP, PDE4A, PSMC5, TGFBR1, ASAP2, PRKCG, PSMC4, TJP2, GLUD1, DCN, DDC, VPS26A, TLN1, EPB41L3, DPYSL2, AMD1, EIF3J
Column: 10.1074_M116.062331_mcp.M116.062331-3.xlsx-FxnPotHotspots_35__KEGG-Gene_Name
Caption: Supplemental Data

Genes (115): PGM1, TGFBR1, SCNN1A, JUP, MRE11, DES, KRT5, FH, RHO, HBD, LMNA, RUNX2, TSHR, KIF1A, KCNQ1, CHRNB2, ADRB1, KCNQ4, SCN2B, PDE6B, HNF4A, KIF1B, HSPD1, TUBB2B, KRT39, KRAS, CDH1, KCNA1, KCNQ3, ESRRB, HBA2, TUBA1A, CCND2, TBXA2R, HDAC8, NR5A1, CREBBP, KCNQ2, ATP7A, SERPINC1, ADGRG1, G6PD, OPN1LW, CBL, EPM2A, THRB, F9, EPB41L1, KCNJ8, NEFL, NRAS, RAB27A, KRT14, PAH, PTPN11, KRT74, PDGFRA, NEFM, GRIN2A, SSTR5, KRT16, SMAD4, CFL2, ATP1A2, KCNJ11, CXCR4, HADHB, ACTA2, SCARB2, EP300, GRIK2, ALPL, TPM1, CA8, ACTG1, NEFH, RIT1, TUBA8, GABRG2, STK11, GJB1, DRD2, DOCK8, DNM2, PKP2, GFAP, HBB, CTNNB1, NR3C1, KRT8, TMPRSS3, KRT1, LRRK2, RB1, ESR1, CHRNA4, TNNT1, TUBB3, TNNI3, FSHR, ATP1A3, DNMT3A, CACNB4, TNNT2, AVPR2, MC4R, MYLK2, RYR1, GNA11, ACTA1, KRT19, PRKAR1A, TP53, TUBB2A, BMPR1A
Column: 10.1074_M116.062331_mcp.M116.062331-3.xlsx-Disease-Linked_Hotspots_19_6-GeneSymbol; 10.1074_M116.062331_mcp.M116.062331-3.xlsx-Disease-Linked_Hotspots_19_6-Symbol
Caption: Supplemental Data

Genes (113): MRE11, NEFL, OPN1LW, CTNNB1, TSHR, TNNT1, TUBB3, TGFBR1, ACTG1, HADHB, KIF1B, KCNA1, ATP7A, HBA2, RAB27A, KRT74, HBD, KRT5, KCNQ3, PDGFRA, TNNT2, ADRB1, GRIN2A, PDE6B, ATP1A3, TUBB2A, KRT39, CHRNA4, CFL2, PRKAR1A, CCND2, HSPD1, HBB, CXCR4, PTPN11, EPM2A, RUNX2, NEFM, SMAD4, HNF4A, GRIK2, GNA11, F9, CBL, KCNQ4, ACTA2, RYR1, JUP, NEFH, BMPR1A, RB1, KRT1, LMNA, KRT19, CDH1, DNMT3A, KRAS, ALPL, PAH, THRB, KRT8, SCARB2, KCNQ2, TMPRSS3, DRD2, ATP1A2, GABRG2, CHRNB2, TUBB2B, ACTA1, G6PD, CREBBP, KCNJ8, FSHR, GFAP, KCNQ1, ESR1, TUBA8, KCNJ11, KIF1A, DOCK8, EP300, SERPINC1, RHO, CACNB4, TP53, MYLK2, NR3C1, PKP2, SSTR5, NR5A1, SCN2B, EPB41L1, TPM1, LRRK2, DES, ESRRB, MC4R, NRAS, RIT1, PGM1, SCNN1A, GJB1, KRT16, FH, HDAC8, TBXA2R, AVPR2, DNM2, TUBA1A, CA8, STK11, KRT14
Column: 10.1074_M116.062331_mcp.M116.062331-3.xlsx-Disease-Linked_Hotspots_19_6-ClinVar_Gene
Caption: Supplemental Data

Genes (63): NEFM, PGM1, PDE6B, RYR1, GRIK2, MRE11, ATP7A, HBD, KCNQ4, CXCR4, ACTG1, KIF1A, NEFL, DRD2, LRRK2, RUNX2, KCNQ1, DNM2, HBB, ESRRB, KCNQ2, RB1, NEFH, LMNA, SCN2B, ADGRG1, TSHR, KCNA1, DOCK8, TNNI3, CBL, MC4R, HNF4A, HDAC8, SCN2A, HADHB, TNNT2, SLC25A6, EP300, ADRB1, EPM2A, ACTA1, KRT8, GNA11, ESR1, PKP2, KCNQ3, MYLK2, TNNT1, KIF1B, AVPR2, STK11, TP53, NR3C1, KCNJ8, GFAP, G6PD, FSHR, SMAD4, CCND2, TPM1, CSTA, RIT1
Column: 10.1074_M116.062331_mcp.M116.062331-3.xlsx-Disease-Linked_Hotspots_19_6-UniProt_Gene
Caption: Supplemental Data

Genes (460): MC4R, RUNX2, CBL, MPO, TTR, KIF1C, HK1, KCNJ11, F13A1, KIF14, OPN1LW, BMP15, RDX, HNF4A, CA4, PI4KA, GRIN1, PGAM2, RAB18, APTX, TP53, GJB3, CTSF, HBB, TUBB4A, EPB42, HEXB, TBX1, GRIN2A, PDGFRA, KCNJ8, RDH11, STXBP2, TJP2, HPGD, GLRA1, ATP7B, SNTA1, TNNT1, CFD, YARS2, PLG, GABRD, SYN1, CTNNB1, TRAIP, VWF, LIG4, DRD3, PYGM, VPS33B, KCNA1, CYP7A1, SUCLA2, CPOX, TPM2, GLB1, KCNQ4, RYR2, GM2A, KIF5A, ITGB3, HSD17B10, HADH, C7, KIF11, KRT19, F8, RAB23, ALDH3A2, TPM3, TGFB2, KLKB1, NFKB2, ALB, F9, DNMT3A, GNAT2, ST3GAL3, ST3GAL5, GJB1, ILK, SERPINH1, PAH, BBS10, CYP7B1, PGM1, OXCT1, RPE65, CACNB4, PRKAR1A, MMP9, TUBG1, GJB2, EIF2B4, SIRT1, FTL, CXCR4, SMO, CREBBP, CHRNB2, LIPC, RARS2, KCNA5, PRKCG, F11, STAT3, EFNB1, FGF16, SMAD4, SYN3, CYP2C9, TMPRSS3, CASQ2, TP63, NR2E3, SCN4B, KCNT1, MINPP1, CAPN3, LYZ, POLR3B, DRD4, KIT, PDE1C, CHRND, SERPINB6, AK1, BMPR1A, NEXN, FGF23, SCN2B, CTSD, GNAI3, PNPO, AP3B1, HADHB, ERLIN2, HDAC8, PTPN11, SLC9A6, MST1, ATP13A2, MPZ, ETFB, F5, RRM2B, SMAD3, LMNB2, KCNQ2, MAN1B1, PFN1, CHAT, CDK6, EDNRB, STXBP1, AK2, TUBB2B, RECQL4, ESR1, MRE11, SHROOM4, PDE6B, BMPR1B, PTH1R, KIF21A, ADAMTS13, ADH1C, BUB1B, CYP2B6, SBF1, FBN1, HGF, DLD, EP300, OAT, ESRRB, KRT1, TPO, SERPINC1, REN, ENPP1, DUSP6, CHM, EPB41, NEFL, SEMA3A, CHMP1A, PKP2, ITGAM, GH1, NR5A1, PPARG, IMPDH1, KIF7, KEL, EHHADH, CSF1R, OPA1, REM1, ARL13B, NF1, CPT2, FTSJ1, GNE, ATP2A1, KRAS, PIK3CD, NEFM, KCNJ2, KRT5, KIF16B, KIF1A, ST3GAL2, TNNI3, TUBB2A, HSD11B2, PHKG2, HBA2, LAMP2, DOCK8, TGFB3, PPIB, SHH, BLM, RAB7A, NR3C1, MAD1L1, RB1, PLCD1, PDE6C, TGFBR1, NPM1, MYLK2, CA2, MLH1, MC2R, SDHB, CFL2, FH, ALPL, NR1I3, GDF2, NEFH, ALDOB, SERPINA3, HINT1, AGT, KRT14, KRT8, AFF2, CFB, JAK3, PLCB1, SERPING1, KCNQ1, HBA1, CAMK2G, JUP, PYCR1, KCNMA1, BRCA2, VDR, ECHS1, CALR3, KRT39, HBD, MTMR2, TSHR, RP2, TNNT2, ACTA2, PPP1R9B, NDUFA10, TUBA8, ACO2, F2, ITGA2B, HBG1, PC, CDC42, DSP, PSAP, GYS2, CYP2D6, EPB41L1, DARS2, C9, ATP1A2, DARS1, LMNA, PAFAH1B1, LDHB, TPM1, NAP1L2, RYR1, CHRNG, DYNC1H1, KRT74, SLC3A1, SCARB2, PGK1, OPN1SW, PYGL, STAT1, PSAT1, ADRB1, ACLY, LPL, PNP, TUBA1A, BPGM, CD3D, HMGCS2, ATP2A2, RAC2, KIF1B, HSD17B4, ITGB2, SERPINB7, CTRC, KRT16, SUFU, FGF5, CTH, GCK, ATP8B1, ACTG1, FAS, GFAP, CHRNA4, CACNB2, HSPA9, PITPNM3, IFNGR1, TBXA2R, DNM2, DYNC2H1, RAB27A, AGTR1, ASL, KCND3, SLC26A5, KCNQ3, PCSK9, CFI, SPR, SLC26A4, HADHA, FSHB, BCHE, CA8, ACTG2, ASS1, HDAC4, RDH12, ACTB, DES, EYA4, TUBA4A, PKD2, WRN, FSHR, CDH1, TSFM, ATP7A, AVPR2, CASR, TGM6, ACAT1, HSPD1, RIT1, CPT1A, PANK2, EPM2A, KRT18, ETFA, ITGA7, CTNNA3, DNMT3B, HTR2C, TBX3, SCNN1A, GNB4, KLK1, VCL, PLCB4, CHMP2B, RNASEH2C, NF2, GATM, DRD2, PCBD1, NRAS, EARS2, CFTR, CYP2R1, CYP1B1, G6PD, SERPINA7, ETFDH, SSTR5, ADGRV1, CYP17A1, ELANE, OPN1MW, GRIN2B, MTM1, CYP27A1, CCND2, ADSL, GPC3, SERPINF1, ATP1A3, IL36RN, ARL16, RAD51C, ARL6, F7, PLEC, SERPINA1, OTC, RHO, STAT5B, FBN2, F10, TUBB3, CELSR1, PDE4D, PROC, GRIK2, AUH, DCTN1, C1S, FGFR2, GABRG2, ACP6, ADGRG1, GPX1, AGXT, GNA11, H6PD, RPSA, ADRB2, BMPR2, DKC1, ACTA1, RXFP2, AGA, TGFBR2, LRRK2, PRSS22, LDHA, THRB, FLNA, F12, STK11, GRM1, HFE, KIF22
Column: 10.1074_M116.062331_mcp.M116.062331-3.xlsx-Sheet2-GeneSymbol; 10.1074_M116.062331_mcp.M116.062331-3.xlsx-Sheet2-Symbol
Caption: Supplemental Data

Genes (456): RDH12, EHHADH, PFN1, PCSK9, ASL, TJP2, CTSF, PHKG2, BMPR1A, CACNB4, ACTG2, GABRG2, PTPN11, KIF7, SUFU, RIT1, OTC, SDHB, GATM, FGFR2, CREBBP, NR2E3, SERPINB6, BMPR1B, ACAT1, FSHB, PPIB, KIF5A, PDE4D, TNNT2, DNM2, ITGB2, HBA2, HBB, HTR2C, TUBA8, SNTA1, FGF23, KRT19, RUNX2, EFNB1, RAB18, KCNQ2, HGF, IMPDH1, MC4R, KCNA5, TUBA4A, STXBP2, AP3B1, GCK, PKP2, GNE, PLCD1, BCHE, SERPING1, GDF2, KRT14, SERPINA3, RAB7A, CSF1R, KIF1B, TTR, BMPR2, PLEC, IFNGR1, ARL13B, TBX3, SSTR5, RDX, CASR, KIF1A, KRT74, HDAC8, AGA, F5, VPS33B, PNPO, HSPA9, STAT5B, CHRNA4, BLM, ATP2A1, GRIK2, ATP1A2, MINPP1, POLR3B, PDE1C, CFTR, DSP, YARS2, KCNJ2, SUCLA2, DYNC2H1, EARS2, RAD51C, LYZ, LDHB, PAH, DOCK8, MTM1, GNB4, SHH, F7, ATP13A2, PRKAR1A, BPGM, RAB27A, ACTG1, VDR, KCND3, TBXA2R, TPM1, NEFH, ETFB, TUBB2A, SHROOM4, PGM1, GH1, F8, RECQL4, DCTN1, AGXT, RNASEH2C, CFB, NF1, CDK6, ARL16, KCNJ11, PGK1, OPN1LW, RYR2, SPR, NEFM, SYN3, GJB3, WRN, GPC3, DARS1, MYLK2, CELSR1, MPZ, ATP1A3, EIF2B4, DRD2, FBN1, GJB2, C7, OPN1SW, HK1, TSHR, TGM6, RDH11, NRAS, ALB, CA8, PAFAH1B1, STXBP1, BMP15, FAS, HSPD1, MAN1B1, CHMP2B, KLK1, HEXB, ATP8B1, CHM, CTNNB1, PRKCG, CTH, DNMT3B, KRT16, CHRNB2, TNNT1, CFI, TP63, OPA1, SCN2B, STAT3, ITGA2B, PLCB4, TUBG1, CYP2C9, LRRK2, IL36RN, PI4KA, ALDOB, PGAM2, GRIN1, TUBB4A, STAT1, CD3D, GLRA1, ENPP1, F11, EPM2A, ALDH3A2, DARS2, F10, FGF5, PLCB1, CCND2, DUSP6, PKD2, ELANE, GPX1, RAB23, LAMP2, CA4, AUH, AVPR2, REM1, ACO2, SCARB2, STK11, KIF22, KEL, PDGFRA, DRD3, CYP2B6, DRD4, TUBA1A, PANK2, CXCR4, CYP2D6, LDHA, MRE11, GNAI3, TPM3, EYA4, TUBB3, MST1, HBG1, SLC9A6, BBS10, G6PD, NAP1L2, F2, MAD1L1, HMGCS2, GJB1, PYGL, MTMR2, ADRB1, CFD, PLG, SMO, ERLIN2, ST3GAL2, C9, RYR1, NPM1, ADRB2, H6PD, CHMP1A, CTNNA3, BRCA2, OPN1MW, CAMK2G, KRT1, ATP7A, HBA1, NF2, RP2, ETFDH, LMNA, CDC42, TPM2, PSAP, ILK, C1S, HSD17B4, TMPRSS3, NR1I3, RRM2B, PPP1R9B, DES, SERPINH1, GM2A, KCNJ8, ESRRB, PTH1R, F13A1, FTSJ1, TBX1, CFL2, ADH1C, TRAIP, RARS2, RPSA, CPT2, PPARG, CTSD, KRT8, SEMA3A, KCNT1, MPO, OAT, KRAS, CTRC, TGFB2, PSAT1, ARL6, KIF21A, KRT5, EPB41, PDE6C, APTX, HADH, CYP27A1, NR3C1, LPL, JAK3, THRB, KIF1C, EPB42, SBF1, ETFA, CPOX, DYNC1H1, NEFL, NDUFA10, KIF11, CPT1A, NFKB2, AK2, CYP17A1, ACTB, FBN2, MLH1, F9, NEXN, CYP1B1, ST3GAL5, FTL, GABRD, CA2, CYP2R1, PITPNM3, PROC, NR5A1, HFE, REN, KRT18, SIRT1, LIG4, GLB1, FGF16, KIF16B, BUB1B, F12, JUP, ESR1, ALPL, VCL, SERPINB7, SCN4B, KRT39, ITGAM, KCNQ4, TSFM, EP300, PCBD1, OXCT1, CDH1, HNF4A, AFF2, SERPINC1, ACTA1, KCNMA1, ATP7B, SMAD4, GNAT2, PNP, TUBB2B, RB1, MMP9, MC2R, CALR3, RAC2, GYS2, ADSL, GRIN2B, CACNB2, CYP7B1, GRIN2A, LMNB2, DKC1, KCNA1, ASS1, AGT, ATP2A2, TGFB3, EDNRB, HPGD, FLNA, CAPN3, CHRNG, SLC26A5, CHAT, SERPINA1, HSD17B10, ST3GAL3, HINT1, PYGM, GFAP, PRSS22, DNMT3A, KCNQ1, HDAC4, CBL, ACLY, EPB41L1, FSHR, GNA11, KIT, GRM1, SYN1, TGFBR2, FH, PYCR1, KLKB1, AK1, HBD, ADAMTS13, RXFP2, KCNQ3, PC, CYP7A1, CASQ2, ITGB3, HADHB, AGTR1, SLC3A1, SLC26A4, ACP6, ECHS1, TPO, CHRND, SERPINF1, RPE65, HSD11B2, SCNN1A, PDE6B, DLD, ACTA2, PIK3CD, SERPINA7, KIF14, RHO, TGFBR1, ITGA7, SMAD3, LIPC, TP53, VWF
Column: 10.1074_M116.062331_mcp.M116.062331-3.xlsx-Sheet2-ClinVar_Gene
Caption: Supplemental Data

Genes (240): CTH, PYGL, CSTA, KCNT1, BMPR2, LMNA, ESRRB, PHKG2, KCNA1, CFTR, CCND2, DRD3, GPX1, THRB, OPA1, RIT1, SMAD4, STAT3, CPT1A, KLK1, PDE1C, TPM3, PROC, PDE4D, EYA4, RDH12, NEXN, SUFU, RAB23, RAE1, WRN, KCNJ2, ST3GAL3, RPE65, PCSK9, PNPO, NF1, PAFAH1B1, TGFB3, CSF1R, STK11, SCN2B, ACLY, HSPA9, MMP9, GDF2, NPM1, KRT8, SERPINA3, ACTA1, POLR3B, TSFM, FGFR2, F13A1, PYGM, CD3D, DOCK8, KIF14, SYN1, SMO, OTC, RXFP2, SMAD3, BMP15, KIF7, LIPC, VWF, NEFL, PANK2, ACAT1, CDC42, CALR3, SERPINA1, PDE6B, KIF22, KIF1B, RYR2, KCNJ8, HGF, SDHB, AVPR2, PLCB4, MC4R, RB1, HBB, ASPG, FSHB, ALDOB, CASQ2, EFNB1, FSHR, PGAM2, ARL16, TNNI3, KCND3, ADGRG1, RDH11, CPT2, ESR1, RUNX2, BUB1B, CTRC, RAB18, GNE, ENPP1, EPB42, JAK3, KIF1A, KIF11, MRE11, HEXB, TGFB2, KCNA5, PPIB, ARL6, RP2, KIT, MTMR2, TNNT2, NEFM, AGTR1, TPM2, SLC25A6, SERPINF1, LAMP2, APTX, KCNQ4, GFAP, HFE, TBX1, TGM6, MLH1, ATP7B, PGK1, ATP7A, CDK6, KCNQ1, G6PD, LMNB2, HBD, ILK, NR2E3, TSHR, TRAIP, HADHB, LDHA, TBX3, EDNRB, RECQL4, LRRK2, TPM1, PLCB1, DNM2, GPC3, NFKB2, C1S, RAC2, BRCA2, TNNT1, POMC, PKP2, ADRB1, GATM, GNA11, ETFB, CBL, HADHA, EPM2A, GRM1, VDR, DKC1, SHH, HINT1, DRD2, NR3C1, PTH1R, KCNQ2, SBF1, MYLK2, DRD4, KLKB1, NEFH, KCNQ3, ACTB, GLRA1, KIF5A, BLM, REM1, CFB, PLCD1, FGF16, SCN4B, ETFA, GNAI3, PI4KA, OAT, HNF4A, GRIK2, PGM1, HSD17B10, PLEC, SNTA1, MTM1, HDAC4, DLD, FGF5, RYR1, ADRB2, AFF2, ACTG1, TP53, RAB7A, SYN3, CXCR4, FBN2, SCN2A, EP300, BBS10, MC2R, DCTN1, ADGRV1, TJP2, FGF23, HBG1, FLNA, NR1I3, STAT1, KIF1C, AP3B1, GYS2, PKD2, LDHB, HK1, CASR, HDAC8, ST3GAL5, GNAT2, FBN1, PDE6C, PPARG
Column: 10.1074_M116.062331_mcp.M116.062331-3.xlsx-Sheet2-UniProt_Gene
Caption: Supplemental Data

Paper: PMC5098047
